Gene lists read by software from the paper's tables and supplementary files (Rummagene). Names were converted to human gene symbols, whatever the organism studied; row order is not kept.

Genes (780): AASDH ABCA8 ABCB1 ABCC3 ABCG4 ABLIM3 ABTB2 ACSBG2 ACSS3 ACTN4 ACVR1 ADA ADAM7 ADAMTS20 ADAMTS9 ADCY8 ADGRF1 ADGRG1 ADGRG7 ADGRL2 ADSS1 ADTRP AFAP1L2 AFF2 AFF3 AGER AGFG2 AGO1 AGO4 AGR3 AHDC1 AKR1E2 ALDH1A3 ALDH5A1 ALKAL1 ALS2CL AMH AMHR2 ANGPT4 ANGPTL4 ANHX ANKRD1 ANKRD33B ANTXR1 ANTXR2 APCDD1 APOC1 APOD AQP9 ARAF ARAP3 ARHGAP18 ARHGAP21 ARHGAP31 ARHGEF17 ARHGEF3 ARHGEF40 ARL8A ARMC10 ARMCX5 ARMH2 ARX ASB16 ASB2 ASB4 ASB5 ATAD2B ATL3 ATP1A2 ATP1B1 ATP1B2 ATP6V1B1 ATP6V1C2 ATP7A ATP8A1 ATP8B1 AZIN2 B3GNT5 B4GALT3 B4GALT5 BACE2 BANF2 BARX2 BASP1 BCL2L14 BEND4 BEST1 BICD1 BIRC7 BLACAT1 BST1 BTN2A2 BZW2 C11orf65 C11orf87 C19orf84 C1QTNF5 C1orf116 C1orf141 C1orf198 C1orf210 C4orf17 C7orf57 C9orf152 CALHM3 CAMKK1 CAPN6 CAPRIN2 CAPS2 CARMIL2 CASK CASTOR1 CASTOR2 CATSPERB CBX4 CCDC141 CCDC146 CCDC60 CCDC63 CCDC83 CCDC85A CCDC87 CCN4 CCN6 CCNA1 CCR9 CCSAP CD96 CDC42EP1 CDCA7L CDH11 CDH17 CDH2 CDKN1B CEL CENPH CEP112 CEP152 CFAP61 CFAP69 CFAP96 CHL1 CHRDL2 CHRNA3 CHST14 CHST2 CHST7 CIB4 CIBAR2 CILP CIMAP1C CKAP2 CLCA1 CLEC2L CLSTN1 CLU CMPK2 CNGB3 CNKSR3 CNOT12 CNTNAP1 COL19A1 COL28A1 COQ8B CP CPNE4 CPXM1 CRACDL CRISP2 CRISPLD1 CRISPLD2 CSDC2 CSPG4 CTNS CTXND1 CUEDC1 CXorf38 CYP26B1 CYP27A1 CYP27C1 CYP2R1 DAPK1 DAPK2 DCAKD DCBLD1 DCLK2 DCT DENND11 DHX58 DIAPH3 DIRAS2 DNAI4 DNAJB8 DNAJC6 DNASE1L2 DRD2 DSG2 DTX4 DZANK1 DZIP1L E2F3 ECE1 EDA2R EEA1 EFHB EFNA1 EFNB2 EGFR EGR4 EHHADH ELAPOR2 ELAVL4 ENPP1 EPB41 EPHB4 EPS8L3 ERBB2 ERICH6 ERLN ESYT3 ETV1 EZR F3 FADS2 FAM110B FAM120C FAM167A FAM171B FAM217B FAM227B FAM240A FARP1 FAT1 FAT4 FAXDC2 FBLIM1 FBN3 FBXL13 FBXO30 FBXO32 FCER1A FER1L5 FHAD1 FHL1 FJX1 FKBP5 FLVCR1 FMO2 FOXO3 FOXP2 FRAS1 FRMD4B FRMD8 FRZB FYB1 FYN G0S2 GAB2 GALNT17 GAS2L3 GATA4 GCKR GCNT1 GDA GDF10 GDPD5 GEMIN8 GFRA1 GGT5 GJA4 GLDN GLI1 GLRB GNB4 GPAM GPAT4 GPC6 GPM6A GPR156 GPR4 GRIA4 GRIP1 GRK7 GRM2 GSG1 GSTA5 GSTO2 GTPBP2 GULP1 GXYLT1 H6PD HCN4 HCRTR2 HEATR4 HEATR9 HEPH HES1 HEYL HFE HHIP HIPK2 HIPK4 HIVEP3 HMGCS2 HMMR HNF4A HOMER2 HPN HS3ST3A1 HS6ST2 HSD17B11 HTR5A ICAM1 ID3 IFI44 IFI44L IFIH1 IFIT3 IFNAR1 IFNAR2 IFNGR2 IGDCC4 IGF2BP1 IGF2BP2 IGFBP5 IGLON5 IGSF10 IL13RA1 IL17RA IL1R2 IL23A IL33R IL7 IMPDH1 INAVA INHA INHBB INSL5 INSL6 INSR IPO8 IRF2BPL IRF7 ISG20L2 ISLR ITGA6 ITGA8 ITGB8 ITPKB ITPR2 ITPRIPL2 IZUMO2 JADE2 KAT2A KCNB2 KCNE5 KCNG4 KCNH4 KCNQ5 KCNS1 KCNT2 KDSR KIAA1549 KIRREL1 KLF12 KLF3 KNSTRN KRTAP24-1 LAMA1 LAMB2 LCP2 LDB1 LDLRAD3 LEMD1 LFNG LGR5 LIF LIPG LIPH LITAF LMO7 LNP1 LPIN1 LPP LRP1B LRP3 LRRC17 LRRC3B LRRC51 LSAMP LYZ LYZL6 LZTS1 M1AP MACC1 MAP1A MAP2K4 MAP3K21 MAP3K7CL MAP7D2 MAPK10 MBNL2 MDGA2 ME3 MECP2 MED12 METTL25 MFAP5 MFRP MGAM MGARP MID1IP1 MIGA1 MLLT6 MME MMP11 MMP15 MMP2 MMRN2 MOB3C MRAS MRC1 MRM1 MSN MT-ND1 MTCL1 MTCP1 MYBPHL MYC MYO3A MYOZ2 MYRF NAAA NALCN NAV1 NCALD NCAM1 NDST4 NEB NEDD4L NEDD9 NEIL2 NEURL1 NFATC2 NFE2 NFKBIA NFX1 NHS NIPA1 NLRP10 NLRP5 NMU NNT NOD1 NOL4 NOTCH3 NPC1 NPFFR2 NPHS2 NR0B2 NRCAM NRSN1 NTN4 NUPR2 NUTM1 OAZ3 OBSL1 ODF1 OIT3 OLFM2 OR10P1 OR51E1 P2RX7 P2RY1 PABPC5 PARD6A PARD6B PARP14 PARP16 PARP4 PARP9 PAX7 PAX8 PCDH1 PCDH17 PCDH18 PCDH19 PCED1B PCSK1 PDCD1 PDE1A PDE4A PDGFC PDHA1 PDK4 PEX12 PGLYRP2 PGR PHF13 PHGDH PHYHD1 PIERCE2 PITPNC1 PITPNM3 PIWIL4 PKD1L3 PKD2L1 PKP1 PLA2G2C PLA2R1 PLAC8L1 PLAGL1 PLAT PLAU PLCH1 PLEKHB1 PLEKHG1 PLEKHH3 PLK2 PLN PLP1 PLSCR4 PLSCR5 PLXNB3 PMFBP1 PMVK PNCK PNMT POLA1 PORCN PPM1K PPP1R1B PPP2R2B PPP2R2C PPP4R3C PREX2 PRICKLE1 PRICKLE2 PRKCQ PRM1 PROCA1 PRR11 PRSS33 PSAP PSAT1 PSME1 PTCH1 PTGER3 PTPN3 PTPRJ PTPRK PTPRR PXDN PXMP2 PXYLP1 PYGL RARRES2 RASAL1 RBM20 RCBTB1 RCOR2 REEP1 RERG RET RFLNB RFX6 RFX8 RGMA RGN RGS1 RHBDL2 RHBDL3 RIBC2 RILP RIPOR3 RLN3 RORC RRAGB RSPO2 RTL10 RTL5 RUBCNL SALL3 SALL4 SAMD9 SCARB2 SCG2 SCGB3A2 SCLT1 SCN1B SCPEP1 SCRN1 SCUBE2 SDC1 SDC4 SDK2 SEMA3B SEMA4B SEMA4C SEMA6D SERINC5 SERPINB13 SERPINE2 SERPING1 SERPINI1 SETBP1 SFXN3 SGIP1 SH3BP2 SH3BP4 SH3TC2 SHBG SHISA5 SIAH2 SLC11A1 SLC16A5 SLC18A1 SLC19A2 SLC22A3 SLC24A4 SLC26A7 SLC27A5 SLC35D3 SLC37A4 SLC38A2 SLC39A14 SLC43A1 SLC43A3 SLC47A1 SLC4A5 SLC5A1 SLC68A1 SLC6A2 SLC7A14 SLC8B1 SLC9A5 SLIT1 SLIT3 SMAD3 SMARCA1 SMO SMOC1 SNPH SOX9 SPACA3 SPAM1 SPATA18 SPEM1 SPEM2 SPINK1 SPMAP1 SPMIP11 SPOCD1 SPOCK3 SPON1 SPP1 SPRY4 SPTB SRPX ST8SIA1 STAMBPL1 STARD6 STK17B STRA8 STX4 SULT4A1 SULT6B1 SUMF1 SUN2 SUN5 SUSD1 SV2B SYN3 SYT2 SYTL2 TAFA4 TARBP1 TBX2 TCF21 TCF4 TCF7 TCF7L1 TCP11 TEKTL1 TENM3 TET1 TET2 TEX38 TFAP2C TFCP2L1 THRA TIMP1 TINAGL1 TLNRD1 TM7SF3 TMC5 TMCO6 TMEM100 TMEM108 TMEM139 TMEM150C TMEM163 TMEM200A TMEM201 TMEM52 TMEM95 TMPRSS11D TMPRSS2 TMT1B TMTC2 TNFRSF12A TPPP2 TRAK1 TRAM2 TREX1 TRH TRHDE TRIM16 TRIM5 TRIM56 TRIM6 TRIML1 TRMT9B TRO TRPV3 TSGA13 TSNAXIP1 TSPAN16 TSPAN6 TSPAN8 TST TTL TUBAL3 TUBE1 TULP2 TXNDC5 UBE2N UBE2Q2 UBQLN2 UBQLNL UBTF UCHL1 UPK2 USP27X UST VAMP1 VANGL1 VASN VAV3 VCAM1 VEGFD VIM VRTN VWA2 WDR38 WDR62 WDR81 WFIKKN2 WIPF3 WNK3 WNT4 WSCD2 XKR4 XYLT2 ZBTB8A ZC3H12B ZC3HAV1 ZDHHC14 ZDHHC2 ZFP36L2 ZFP92 ZMYM3 ZMYND15 ZNF345 ZNF502 ZNF618 ZNF74 ZNF827 ZP4 ZSWIM2
Column: supplementary_table_s5_ioaf064.xlsx-DMRT1_-_vs_WT__4_months-Unnamed_1

Genes (110): ACTA2 ALOX15 AMN1 ANKRD10 B4GALT6 BICDL1 BUB1 BUB1B C1QTNF1 CALY CAPN9 CAVIN2 CCDC141 CCL21 CCN2 CCNB1 CCNB2 CDH23 CDK2 CELSR3 CENPF CITED1 CKS2 CLCNKA CNMD COL12A1 COL1A1 COL22A1 COL24A1 CORO7 CPVL CRYBG1 DCLK1 DCLK2 DLGAP3 DLGAP5 DMBT1 DOCK11 DOK3 EGR4 ELAPOR1 EPCAM FHL1 FLT4 FNDC1 FSHR GJA5 GRAMD1C HMGCS1 HORMAD2 HOXC6 IGF2BP1 ISG15 ITGA8 KIF2C KIFC3 KLKB1 KNL1 LARGE2 LMO3 LOX LPCAT2 LRRN4 MASP1 MASTL MEIOC MELK MFAP5 MMP7 MOXD1 MYBL2 NPTX1 NUDT7 OOEP PAAF1 PDE10A PGM5 PIWIL1 PKHD1L1 PLPPR1 POU2F3 PRPF40B RAB3B RAD51AP1 RBM44 RET RGMA RYR2 SALL4 SKAP1 SLC1A5 SLC25A31 SLC7A3 SOX15 SPA17 ST6GAL2 STAB2 SYNDIG1 TAGLN TFCP2L1 THBS1 THY1 TM7SF2 TRIM71 TTK UNG USP44 VRTN VWF ZNF385C
Column: supplementary_table_s6_ioaf064.xlsx-DMRT1_-_vs_WT__1dpp-Unnamed_1

Paper: PMC12358249
